Paper: PMC12089513
Source: Rummagene, which extracts columns of genes from supplementary tables. Genes are given as human symbols even where the study used another organism, and not in the table's order.

Column: 41598_2025_1792_MOESM1_ESM.xlsx-Sheet1-Supplementary_Table1_Results_of_multivariate_Cox_regression_analysis_of_key_genes
Genes (5): PPP2CB, DAPK1, CTSD, TBXAS1, TIMP1
